Paper: PMC6890554
Gene lists read by software from the paper's tables and supplementary files (Rummagene). Names were converted to human gene symbols, whatever the organism studied; row order is not kept.

Column: fonc-09-01319.nxml--Genes
Caption: for 425 cancer-relevant genes (GeneseeqPrime), and genomic alterations between the two lesions were compared (**Table 1**)  Genetic alterations identified in the two primary malignanciesALKDLL3TP53Chr 15qROS1DOT1LSPRED1Chr 4q
Genes (6): ALK, DLL3, DOT1L, ROS1, SPRED1, TP53
